Gene lists read by software from the paper's tables and supplementary files (Rummagene). Names were converted to human gene symbols, whatever the organism studied; row order is not kept.

Genes (7): C12orf57 C3 C4A C5 C6 C7 C9
Column: 40168_2023_1481_MOESM12_ESM.xlsx-Additional_table_17-16S_Region_Mode_EP
Caption: Additional file 12: Evaluation of individual primers against the oral-archaea database

Genes (9): C2 C3 C4A C5 C6 C7 C9 CD101 IGSF3
Column: 40168_2023_1481_MOESM11_ESM.xlsx-Additional_table_12-16S_Region_Mode_EP
Caption: well as all the possible combinations of primer pairs are included in Additional files **11**  Additional file 11: Evaluation of individual primers against the oral-bacteria database

Genes (9): C12orf57 C2 C3 C4A C5 C6 C7 C9 IGSF3
Column: 40168_2023_1481_MOESM11_ESM.xlsx-Additional_table_13-16S_Region_Mode_IP
Caption: well as all the possible combinations of primer pairs are included in Additional files **11**  Additional file 11: Evaluation of individual primers against the oral-bacteria database

Genes (9): C12orf57 C2 C3 C4A C5 C6 C7 C9 CD101
Column: 40168_2023_1481_MOESM11_ESM.xlsx-Additional_table_13-16S_Region_Mode_EP
Caption: well as all the possible combinations of primer pairs are included in Additional files **11**  Additional file 11: Evaluation of individual primers against the oral-bacteria database

Genes (5): C12orf57 C5 C6 C7 C9
Column: 40168_2023_1481_MOESM11_ESM.xlsx-Additional_table_15-16S_Region_Mode_IP
Caption: well as all the possible combinations of primer pairs are included in Additional files **11**  Additional file 11: Evaluation of individual primers against the oral-bacteria database

Genes (6): C12orf57 C5 C6 C7 C9 IGSF3
Column: 40168_2023_1481_MOESM11_ESM.xlsx-Additional_table_15-16S_Region_Mode_EP
Caption: well as all the possible combinations of primer pairs are included in Additional files **11**  Additional file 11: Evaluation of individual primers against the oral-bacteria database

Paper: PMC10035280
